Paper: PMC5097698
Source: Rummagene, which extracts columns of genes from supplementary tables. Genes are given as human symbols even where the study used another organism, and not in the table's order.

Column: NIHMS769808-supplement-Supplementary___Appendix__online_only_material__etc__.xlsx-Top_10_Intronic_Variants-Gene
Caption: in patient samples, and all possible variants as defined by Kircher et al in **Supplementary Table 8**
Genes (47): BAP1, GALNT12, APC, PIK3CA, PMS2, CHEK1, GEN1, MEN1, PRSS1, EPCAM, VHL, CDH1, ABRAXAS1, STK11, POLD1, POLE, XRCC2, BRCA2, SMAD4, BLM, CTNNA1, BARD1, SDHB, PTEN, BRCC3, MRE11, RAD51C, BRIP1, CDKN2A, PPM1D, MLH1, NBN, ATM, CHEK2, BRCA1, GREM1, RET, MSH2, CDK4, BMPR1A, RAD51B, PALB2, TP53, ATR, SDHD, MSH6, SDHC

Column: NIHMS769808-supplement-Supplementary___Appendix__online_only_material__etc__.xlsx-Intronic_VUS-Gene
Caption: in patient samples, and all possible variants as defined by Kircher et al in **Supplementary Table 8**
Genes (19): MSH2, APC, CHEK2, MRE11, ABRAXAS1, GEN1, BARD1, XRCC2, ATM, SMAD4, BRCA1, BRCA2, MLH1, CTNNA1, MSH6, PTEN, BRIP1, CDH1, PIK3CA
